Paper: PMC12722250
Gene lists read by software from the paper's tables and supplementary files (Rummagene). Names were converted to human gene symbols, whatever the organism studied; row order is not kept.

Column: 41392_2025_2512_MOESM3_ESM.xlsx-Sheet3_D2-Circ-vs-Lin-Gene_Symbol
Genes (194): ABCA1 ABCG1 ABTB1 ACSL6 ADAM19 ADAM9 AFF2 AFF3 AGMAT AKAP12 ALDH1L2 ANKRD33B ANO10 AOAH AP1S3 APBB2 APBB3 ARHGAP33 ARHGEF11 ARRDC3 ATF3 BANK1 BASP1 BATF3 BCL2L1 BIRC3 CACNA1I CCDC142 CCL22 CD40LG CDK2AP1 CFAP44 CMPK2 COL6A1 COQ3 CREM CTH CTNNA1 CYB561D2 CYBB CYP4V2 DET1 DMD DRAM1 DRC9 DUSP5 EBI3 EDA2R EEIG1 EEPD1 EGR1 EGR3 EHD4 ELL2 ENPP2 EPB41L4B EPHA4 EVI5 FAM13A FBXL16 FCGRT FCMR FEM1A FGFBP2 FLT1 FMNL2 GBE1 GMPR GNB4 GNLY GPA33 GPAT3 GPR18 GPR63 GRB10 GSDME GZMB GZMK HBEGF HEG1 HERC5 HMGN5 HSF4 IDUA IFIH1 IFIT1 IFIT3 IGFBP2 IL18R1 IL1RAP IL2RA IL4I1 IRS2 JAM3 KCNMB4 KIF3A KLF2 KLRB1 KLRK1 LACTB LBH LIF LIME1 LMNA LMO7 LY86 LYRM1 MAP3K8 MCOLN2 MEF2C MEGF6 MIEF2 MS4A1 MTSS2 MXI1 MYADM MYO15B MZT1 NCS1 NETO2 NQO1 NR4A2 NR4A3 OASL OSBPL6 P2RX7 PARD6G PIK3IP1 PIP5K1B PIR PLAC8 PLXNA4 PMAIP1 PNMA3 PNPLA7 PNPT1 POLR3G PPFIA4 PSAT1 PTGFRN PYROXD2 RASGRP3 RFX8 RGS16 RHOU RIOX2 RRAS2 RSAD2 RTL6 SAMD3 SDK2 SEMA4A SEMA7A SIRPB1 SLC14A1 SLC26A4 SLC28A3 SLC6A9 SLC7A11 SLC7A5 SPAG1 STX3 STYK1 TCEA3 TCF7 TENT5C TIGAR TLR1 TMCC3 TNF TNFRSF8 TNFRSF9 TNFSF10 TNS1 TNS4 TOGARAM2 TPD52 TRAPPC6A TRIB2 TSPAN13 TSPAN32 TSPOAP1 TXNIP USP18 XYLB ZBED2 ZFP36 ZMAT1 ZNF117 ZNF395 ZNF662 ZNF69 ZNF883 ZSWIM3

Column: 41392_2025_2512_MOESM3_ESM.xlsx-Sheet4_D4-Circ-vs-Lin-Gene_Symbol
Genes (436): AARS1 ABCG2 ABHD17C ADCY3 ADM2 AFAP1 AFF3 AGER AICDA AIM2 AIMP2 AK4 AKAP19 ALDH1L2 ALDOA ALDOC ANK1 ANKZF1 AP3S1 APBA2 APBB2 APOBEC3B ARFGEF3 ARHGAP10 ARL4A ARLN ARMC9 ARRDC3 ARSB ASS1 ATF5 ATP7A AVEN BANK1 BATF3 BCAT1 BCL2L15 BCL6B BEND5 BMAL2 BNIP3 BNIP3L BTBD19 C11orf71 C1QTNF6 C2CD2 CA6 CACNA1F CACNA1I CAPN12 CBS CCDC150 CCL17 CCL22 CCL28 CCNB3 CCNE1 CCR8 CD180 CD83 CDCP1 CDK2AP1 CENPP CEP112 CERCAM CFAP58 CHAC1 CHAC2 CHST2 CLCN5 CLEC2B CLIC4 CMPK2 CMSS1 CMYA5 COA7 CTH CTPS1 CTTN CUL7 CYCS CYP3A5 D2HGDH DBN1 DDAH2 DDIAS DDIT4 DDIT4L DDX60 DENND6B DHCR24 DIPK1B DNAH11 DNMBP DOCK5 DPCD DPF3 DPH3 DRP2 DUSP3 DUSP5 DYNC2I1 DYRK3 E2F2 EBF4 EFEMP2 EFNA3 EGLN1 EGLN3 EGR3 ELOVL6 ENO1 ENO2 ENO3 ENPP2 EOGT EPN2 EXPH5 FADS1 FAH FAM13A FAM153A FAM162A FAM228B FBLN5 FEM1A FGF11 FGFBP2 FOSL2 FRAT2 FSBP GAB2 GALNS GAPDH GBE1 GBGT1 GINS2 GMPR GNAO1 GNB4 GNLY GOLGA6L9 GOLGA8A GOT1 GPATCH4 GPI GPR63 GPRASP1 GPT2 GRB10 GZMM HASPIN HDGFL3 HDHD5 HEATR9 HECTD2 HERC5 HERC6 HFE HGH1 HIC1 HIGD1A HILPDA HK2 HPCAL4 HS3ST3B1 HSF5 HSPG2 HYAL3 HYOU1 HYPK IARS1 ICMT IFI44 IFI44L IFI6 IFIT1 IFIT3 IFIT5 IGF1R IGFBP2 IL4I1 ISG15 IZUMO4 JAKMIP1 JAM3 JDP2 JMJD7 KANTR KBTBD11 KCNQ5 KDM3A KDM4B KDM6B KDM7A KIAA1958 KIF1A KLHL3 KLRC3 KRABD4 LAMP3 LAYN LDHA LETM1 LGMN LMO7 LPGAT1 LRRC59 LYN LYRM9 LZTS1 MEAK7 MINDY2 MMP24OS MNMIP1 MPI MS4A1 MSS51 MTFP1 MTHFD1L MTURN MX1 MXI1 MYBL2 MYH10 MYH7 MYO15B MYO1E MYOM2 N4BP3 NCKIPSD NDRG1 NEURL1B NEXN NMUR1 NOL3 NPHP3 NREP NRN1 NSMF OAS3 OLAH OLFM2 OSBPL1A OTOF OTUD7A P2RX7 P4HA1 P4HA2 PAM PAX5 PAX8 PDK1 PDSS1 PER2 PEX11A PFKFB2 PFKFB3 PFKFB4 PFKP PGAM1 PGK1 PGP PHGDH PHLDB2 PIK3R3 PIK3R6 PKM PLCD4 PLEKHG3 PLPPR2 PLS1 PLXDC1 PMAIP1 PNMA3 PNPT1 POFUT4 POGLUT2 POLR3K PPARGC1B PPFIA4 PPP1R13L PPP1R3B PPRC1 PRADC1 PRXL2C PSAT1 PSPH PTGER2 PTPMT1 PTPRO PXK PYCR1 RAB20 RAP1GAP2 RASGRP3 RASGRP4 RASSF4 RBM43 RBM47 RCC2 RGS16 RGS9 RHOBTB3 RHOU RIMKLA RLF RNASET2 RNF215 RNF227 RPS6KA2 RPS6KL1 RRAGD RSAD2 RSPH3 RYR1 RYR3 SALL2 SAMD4A SAMHD1 SAMTOR SBF2 SCUBE3 SDK2 SEC14L2 SENP8 SESN2 SH3BP5 SHMT2 SHOC1 SLC14A1 SLC16A3 SLC1A5 SLC25A13 SLC27A4 SLC2A14 SLC2A3 SLC38A2 SLC60A1 SLC6A9 SLC7A11 SLC7A5 SLCO4C1 SMARCD3 SORBS3 SORT1 SPA17 SPACA9 SPAG1 SPATS2L SPIB SPINT2 SPIRE1 SPON1 SPSB1 SPSB2 STAMBPL1 STMN3 SUSD1 SUV39H1 SYK SYTL3 TAF9B TANC1 TCAF2 TCEA2 TCTN1 TDRD7 TENT5A TET1 TIGAR TLE6 TLNRD1 TLR7 TM6SF1 TMEM107 TMEM178B TMEM8B TMEM9 TNFRSF13C TNNT3 TNS1 TNXB TOE1 TOX2 TP63 TPCN2 TPI1 TREML2 TRIB1 TRIT1 TSEN15 TSLIG3C TVP23C UCK2 ULBP1 USP18 USP31 USP46 VEGFA VEGFB VKORC1 WARS1 WDFY4 WDR45B WDR54 WHRN WSB1 XKR6 XPOT YBX2 YPEL1 ZBED3 ZBTB25 ZBTB32 ZC3HAV1L ZDBF2 ZDHHC11 ZDHHC14 ZNF12 ZNF160 ZNF256 ZNF292 ZNF395 ZNF460 ZNF540 ZNF548 ZNF558 ZNF665 ZNF677 ZNF699 ZNF70 ZNF771 ZSCAN18 ZSCAN25 ZXDA

Column: 41392_2025_2512_MOESM4_ESM.xlsx-Sheet1-Primer
Genes (7): CCL5 CD19 GAPDH IFNB1 IL6 RIGI TLR3
